Gene lists read by software from the paper's tables and supplementary files (Rummagene). Names were converted to human gene symbols, whatever the organism studied; row order is not kept.

Genes (1101): ABCA7, ABCB10, ABCC1, ABCF2, ABHD10, ABHD12, ABHD17B, ABRAXAS2, ACAD8, ACADS, ACADVL, ACAT1, ACAT2, ACBD3, ACIN1, ACLY, ACO2, ACOX1, ACP2, ACSS1, ACTB, ACTG1, ACTN4, ACTR1A, ACTR2, ACTR3, ADA, ADAM10, ADAM15, ADAM17, ADAM22, ADAM9, ADGRL1, ADPGK, ADRM1, AEBP1, AGA, AGK, AHSG, AK2, AKR7A2, ALCAM, ALDH3A2, ALDOA, ALG3, ALG9, ANO6, ANP32B, ANTXR1, ANXA11, ANXA2, ANXA6, AP2B1, APEX1, APLP2, APMAP, APOH, AQP3, ARG2, ARHGDIB, ARL6IP1, ARL6IP6, ARPC1A, ARPC1B, ARSA, ARSB, ATIC, ATL3, ATP1A1, ATP1A3, ATP1B1, ATP1B3, ATP2B4, ATP5F1A, ATP5F1E, ATP5MF, ATP5PD, ATP6V0A1, ATP6V1A, ATP6V1B2, ATP6V1G1, ATPAF1, ATRN, B2M, B3GLCT, B4GALT1, B4GAT1, BCAM, BCHE, BPNT2, BRK1, BSG, BST1, BST2, BTN2A1, BTN3A1, BTN3A2, BTN3A3, BUB3, C1QBP, C1QL1, C1orf35, C3, C8orf82, CAAP1, CACYBP, CADM4, CALR, CAND1, CANT1, CANX, CAP1, CAPNS1, CAPZA1, CAPZB, CAT, CBX5, CCAR2, CCDC127, CCT2, CCT3, CCT4, CCT5, CCT6A, CCT7, CCT8, CD151, CD1A, CD1B, CD1D, CD1E, CD226, CD274, CD28, CD320, CD37, CD38, CD3E, CD3G, CD4, CD46, CD48, CD5, CD53, CD55, CD59, CD6, CD68, CD69, CD7, CD70, CD72, CD79A, CD81, CD82, CD84, CDC37, CDC42, CDC50A, CDK6, CFL1, CHCHD2, CHCHD7, CHID1, CHLSN, CHMP6, CHORDC1, CHPF, CHST10, CHST11, CHST12, CISD2, CLCN3, CLDND1, CLEC2B, CLGN, CLIC1, CLSTN1, CLSTN3, CLTC, CMC1, CNN2, CNP, CNPY3, CNPY4, COLGALT1, COMT, CORO1A, CORO1C, COTL1, COX20, COX6B1, COXFA4, CPD, CPOX, CPSF6, CPT1A, CPT2, CPVL, CR2, CRELD1, CRELD2, CRTAP, CRYZ, CS, CSGALNACT2, CSNK2A1, CSNK2B, CTBP2, CTBS, CTPS1, CTSA, CTSB, CTSC, CTSD, CTSG, CTSW, CWC27, CXADR, CYC1, DAG1, DARS1, DCXR, DDB1, DDOST, DDX1, DDX39B, DDX42, DDX5, DECR1, DEK, DENR, DFFA, DGCR2, DHCR7, DHPS, DHRS4, DHX15, DHX16, DIPK1A, DIPK2A, DKC1, DKK3, DLD, DNAJB11, DNAJC10, DNAJC11, DNAJC3, DNASE2, DOLPP1, DPM3, DPP10, DPP7, DPY19L1, DSG1, DUT, DYNC1LI1, ECE1, ECH1, ECHS1, ECI2, EEF1A1, EEF1A2, EEF1B2, EEF1G, EEF2, EFEMP1, EFNB1, EFTUD2, EIF2S1, EIF2S3, EIF3B, EIF3CL, EIF3D, EIF3E, EIF3I, EIF3L, EIF3M, EIF4E, EIF5, EIF5A, ELAPOR1, ELAPOR2, ELAVL1, ELOVL1, ELOVL5, EMB, EMC1, EMC10, EMC6, EMP3, ENO1, ENO2, ENPP1, ENPP4, ENTPD6, EPDR1, EPHA3, EPHB2, EPHX1, ERAP1, ERAP2, ERGIC1, ERGIC2, ERGIC3, ERLEC1, ERLIN2, ERMP1, ERO1A, ERO1B, ERP29, ERP44, ESYT1, ESYT2, ETFA, ETHE1, EXOSC6, EXOSC7, EXOSC8, EXT2, EXTL3, F11R, F2, FAHD2B, FAM20B, FAM3A, FAM3C, FAS, FAT1, FBLN2, FDFT1, FKBP11, FKBP2, FKBP4, FKRP, FKTN, FLG2, FLOT1, FRG1, FSTL1, FUBP1, FUCA1, FZD1, G6PD, GAA, GALNT1, GALNT11, GALNT2, GALNT6, GALNT7, GANAB, GAPDH, GAR1, GBA1, GC, GCNT4, GCSH, GDE1, GDI1, GDI2, GFRA1, GGT1, GGT7, GIMAP1, GLA, GLB1, GLG1, GLIPR2, GLMP, GLOD4, GLUD1, GMPS, GNAI2, GNAI3, GNAQ, GNAS, GNB1, GNB2, GNPAT, GNPTAB, GNPTG, GNS, GOLM1, GOLM2, GORASP2, GOSR2, GOT2, GPA33, GPAA1, GPC1, GPI, GPR107, GPR180, GRN, GRPEL1, GSR, GSTO1, GSTP1, GUSB, GXYLT1, GXYLT2, GZMA, H6PD, HACL2, HADHA, HADHB, HAT1, HCCS, HDAC1, HDAC2, HDHD3, HEXA, HEXB, HHIP, HLA-A, HLA-B, HLA-C, HLA-E, HMGB1, HMOX2, HNRNPA1, HNRNPA2B1, HNRNPA3, HNRNPC, HNRNPD, HNRNPDL, HNRNPH1, HNRNPK, HNRNPL, HNRNPR, HNRNPU, HNRNPUL1, HNRNPUL2, HPRT1, HS2ST1, HSD17B10, HSD17B11, HSD17B12, HSD17B4, HSDL2, HSP90AA1, HSP90AB1, HSP90B1, HSPA4, HSPA8, HSPA9, HSPD1, HSPH1, HVCN1, HYOU1, ICAM1, ICAM2, ICAM3, IDH2, IDH3A, IFNAR1, IFNAR2, IFNGR1, IGF2R, IGSF8, IL1RAP, IL2RG, ILF2, INSR, IST1, ITGA1, ITGA2, ITGA3, ITGA4, ITGA5, ITGA6, ITGAL, ITGAV, ITGB1, ITGB2, ITGB3, ITM2B, ITM2C, JAG2, JAM3, JKAMP, JTB, KARS1, KCNAB2, KCNK1, KDM1A, KDSR, KIAA2013, KIRREL1, KIRREL2, KREMEN1, KRT1, KRT10, KRT14, KRT2, KRT31, KRT5, KRT86, L1CAM, LAIR1, LAMP1, LAMP2, LAMP3, LAP3, LCP1, LDHA, LDHB, LDLR, LEF1, LEMD2, LEMD3, LEPROTL1, LETM1, LGALS3BP, LGALS9, LGMN, LIG1, LMAN1, LMAN2, LMAN2L, LMBRD1, LMBRD2, LMF2, LMLN, LMNB1, LMNB2, LNPEP, LONP1, LPCAT1, LRFN4, LRP1, LRP10, LRP8, LRRC59, LRRFIP1, LRRN1, LSAMP, LSM4, LSS, LTF, LUC7L2, LUC7L3, LY9, LYRM7, M6PR, MACROD1, MAN1A1, MAN1A2, MAN2A1, MAN2A2, MAN2B1, MAN2B2, MANBA, MAPRE1, MBLAC2, MBOAT2, MBTPS1, MBTPS2, MCAM, MCCC2, MCM3, MCOLN1, MDH1, MDH2, ME2, MEGF9, MELTF, MESD, MFGE8, MFSD6, MGAT1, MGAT2, MGAT5, MGST3, MIF, MINPP1, MIX23, MLEC, MMAA, MME, MOGS, MPPE1, MPZL1, MRC2, MRPL18, MRPS11, MRPS17, MRPS22, MSN, MTCH2, MTHFD2, MTRF1L, MTX2, MYADM, MYL6, MYORG, MZB1, NAGA, NAGPA, NAMPT, NANS, NAPA, NASP, NAXE, NCAM1, NCEH1, NCR3LG1, NCSTN, NDRG3, NDST2, NDUFA10, NDUFA11, NDUFA8, NDUFAB1, NDUFB11, NDUFS1, NDUFS2, NDUFS5, NDUFV1, NECTIN1, NECTIN2, NEU1, NHP2, NIPSNAP1, NIPSNAP2, NME2, NNT, NOMO2, NOP2, NOP56, NOP58, NOTCH1, NOTCH2, NOTCH3, NPC1, NPC2, NPTN, NRROS, NSDHL, NSUN2, NT5E, NTPCR, NUCLEOLIN, NUP210, NUP37, NUP93, NXPE3, OAT, OCIAD1, OCIAD2, OGFOD3, OPA1, OPA3, OSBP, OSTC, OSTM1, OXCT1, P2RX4, P3H1, P4HA1, P4HB, PA2G4, PABPC4, PACC1, PAFAH1B1, PAICS, PAK3, PANX1, PARK7, PARP1, PCBP1, PCBP2, PCCA, PCCB, PCNA, PCYOX1, PCYOX1L, PDF, PDIA3, PDIA5, PDIA6, PDXP, PECAM1, PES1, PEX11B, PFN1, PGAM1, PGD, PGK1, PGRMC2, PHB1, PHGDH, PI16, PIGT, PIGX, PIP4P1, PITRM1, PKM, PLA2G15, PLAUR, PLBD2, PLD3, PLG, PLOD1, PLOD3, PLRG1, PLSCR3, PLXNA1, PLXNB1, PLXND1, PM20D2, PMPCB, PNMA2, PNN, PODXL, POFUT1, POFUT2, POFUT4, POGLUT1, POGLUT2, POLB, POMGNT2, POMK, POTEJ, PPA2, PPIA, PPIB, PPIF, PPIG, PPM1G, PPP1CC, PPP2CA, PPP2R1A, PPP4C, PPT1, PPT2, PRAF2, PRCP, PRDX1, PRDX2, PRDX3, PRDX4, PRDX5, PRDX6, PRKCSH, PRNP, PRP4K, PRPF19, PRPF38A, PSAP, PSMA1, PSMA3, PSMA4, PSMA6, PSMA7, PSMB1, PSMB2, PSMB8, PSMD1, PSMD13, PSMD2, PSMD4, PSMD7, PSME3, PTDSS1, PTGES3, PTK7, PTP4A2, PTPRA, PTPRC, PTPRF, PTRH2, PTTG1IP, PUF60, PXDN, PXYLP1, PYCR1, QSOX2, RAB18, RAB21, RAB23, RAB2B, RABAC1, RABL6, RAC1, RAC2, RACK1, RAET1L, RALY, RANBP1, RANBP10, RAP1B, RB1, RBBP7, RBM25, RBM39, RCC2, RECK, REEP5, RETREG1, RFNG, RFTN1, RHBDD2, RHOA, RNASEH2B, RNASET2, RNF130, RNF149, RNF150, RNF167, RNMT, ROMO1, RPA1, RPA2, RPL10, RPL10A, RPL11, RPL12, RPL13A, RPL14, RPL18, RPL18A, RPL22, RPL24, RPL27A, RPL28, RPL3, RPL30, RPL34, RPL36, RPL4, RPL5, RPL7, RPL7A, RPL9, RPLP0, RPLP1, RPN1, RPN2, RPS11, RPS12, RPS16, RPS17, RPS2, RPS20, RPS3, RPS3A, RPS4X, RPS5, RPS6, RPS8, RPSA, RSL1D1, RSRC2, RTCB, RTN4, RTN4R, RTN4RL2, RUSF1, RUVBL1, SAFB, SAMM50, SCARB2, SCCPDH, SCD5, SDF2L1, SDHA, SDHB, SEC13, SEC62, SEC63, SEL1L, SEMA4A, SEMA4D, SEMA7A, SERBP1, SERINC3, SERINC5, SERPINE2, SERPINF2, SEZ6L2, SF3A1, SF3A2, SF3A3, SF3B1, SF3B3, SFT2D3, SGTA, SHMT2, SIDT2, SIGIRR, SIRPA, SIRPG, SIT1, SLC11A2, SLC15A4, SLC17A5, SLC19A1, SLC1A4, SLC1A5, SLC25A1, SLC25A12, SLC25A22, SLC25A24, SLC25A4, SLC25A5, SLC26A6, SLC29A1, SLC30A7, SLC35F6, SLC38A2, SLC38A7, SLC38A9, SLC39A10, SLC39A14, SLC39A6, SLC39A8, SLC3A2, SLC43A1, SLC43A3, SLC44A1, SLC44A2, SLC4A7, SLC5A3, SLC5A6, SLC7A1, SLCO3A1, SLIT1, SMNDC1, SMU1, SNRNP40, SNRPB, SNRPD2, SNRPD3, SNRPF, SNU13, SNX1, SON, SORD, SORL1, SORT1, SPARC, SPINT1, SPINT2, SPOCK2, SPPL2B, SPRING1, SPTBN1, SPTLC1, SPTLC2, SQOR, SREK1, SRP9, SRPRB, SRSF1, SRSF7, SSB, SSRP1, ST3GAL4, ST3GAL6, ST6GAL1, ST8SIA4, STC2, STIM1, STIP1, STOML2, STRIP1, STS, STT3A, STT3B, STX12, STX7, SUCLA2, SUCLG1, SUCLG2, SUCO, SUMF2, SUN2, SUPT16H, SURF4, SURF6, SV2A, SYP, SYPL1, TALDO1, TAPBP, TAPT1, TBCCD1, TCP1, TDRKH, TECR, TEX264, TF, TFRC, THBS1, THEM6, THY1, TIMCC, TIMM10, TIMM29, TIMM50, TIMP3, TIPRL, TKT, TM2D1, TM2D3, TM7SF3, TM9SF1, TM9SF2, TM9SF3, TM9SF4, TMED1, TMED3, TMED5, TMED7, TMED9, TMEM106B, TMEM175, TMEM214, TMEM219, TMEM248, TMEM268, TMEM33, TMEM50A, TMEM50B, TMEM59, TMEM87A, TMEM87B, TMIGD2, TMPO, TMX1, TMX2, TNFRSF1A, TNFRSF8, TOP1, TOR1AIP1, TOR1AIP2, TOR2A, TOR3A, TPI1, TPRA1, TPST2, TPX2, TRAF3IP3, TRAP1, TRMT10C, TSKU, TSN, TSNAX, TSPAN13, TSPAN14, TSPAN5, TSPAN7, TSPYL5, TUBA1A, TUBA1B, TUBB, TXNDC15, TXNDC5, U2AF2, U2SURP, UBA52, UBE2D1, UBIAD1, UGGT1, UNC93B1, UQCRC1, UQCRC2, UQCRH, USP14, UXS1, VAMP5, VAPA, VAPB, VAT1, VCP, VDAC1, VDAC2, VDAC3, VIM, VKORC1, VKORC1L1, VLDLR, VPS35, VPS4B, VRK1, VSIR, WDR1, WDR26, WDR77, XRCC5, XXYLT1, YARS1, YBEY, YWHAB, YWHAG, YWHAQ, YWHAZ, ZC3HC1, ZCCHC17, ZRANB2
Column: media-3.xlsx-CS-Cys-oxidation-gene
Caption: additional cysteines, which lacked UniProtKB disulfide annotations, were also detected with >90% percent oxidization (**Table S3**)

Paper: PMC10614875 (part 3 of 3)
